Paper: PMC8184688
Source: Rummagene, which extracts columns of genes from supplementary tables. Genes are given as human symbols even where the study used another organism, and not in the table's order.

Column: JCMM-25-5691.nxml--Gene_Symbol
Caption: analysis of the ChIP‐Seq data and the SILAC‐LC/MS data. Fifty‐two genes were screened (Table **2**)  52 genes of bioinformatics analysis of ChIP‐Seq data and SILAC‐LC/MS dataABCE1ACO1AKAP12ALBALCAMALDH18A1ANXA1ANXA2ATP1A1BAG3CAMK2DDAD1DNAJA1DNPEPEIF2S3EIF3EELOVL5EMC2FERMT2GCHBBHEXBHNRNPDIGFBP7LPPMAOAMAP1BMAT2BME1MIFMTHFD1NT5EOLA1PAWRPDCD6IPPDIA4PDXKPLSCR1PRKAR1APXDNRAB3GAP2RCN1RPS29SCFD1SCRN1SQRDLSUMO1TBCAUGP2VPS29YWHAQZC3HAV1L
Genes (52): AKAP12, ABCE1, ANXA2, RCN1, VPS29, PAWR, MAP1B, MAT2B, PDCD6IP, ALDH18A1, DNAJA1, ANXA1, NT5E, SCRN1, HEXB, DAD1, PDIA4, UGP2, SUMO1, MTHFD1, ELOVL5, PDXK, EIF3E, PRKAR1A, PXDN, RPS29, RAB3GAP2, MIF, FERMT2, SQOR, ZC3HAV1L, BAG3, EMC2, SCFD1, GC, TBCA, IGFBP7, ME1, CAMK2D, ALCAM, YWHAQ, OLA1, MAOA, ATP1A1, ALB, LPP, DNPEP, ACO1, HNRNPD, HBB, PLSCR1, EIF2S3
